Paper: PMC13795355
Gene lists read by software from the paper's tables and supplementary files (Rummagene). Names were converted to human gene symbols, whatever the organism studied; row order is not kept.

Column: NIHMS2222671-supplement-Supplemental_data.docx-0-Gene_name
Genes (9): CCL2 CCL3 CCL4 IFNLR1 CXCL9 CXCL8 CCL5 CXCL1 IL23A
